Paper: PMC8617492 (part 5 of 5)
Gene lists read by software from the paper's tables and supplementary files (Rummagene). Names were converted to human gene symbols, whatever the organism studied; row order is not kept.

Column: pnas.2114326118.sd03.xlsx-Oli-gene_name
Genes (94): SH3PXD2B, CDH19, KANK1, PREX2, SON, PRUNE2, NAV3, SYT14, MDGA2, BCL6, ALDH3A2, SGK1, SLC5A11, ZBTB16, COL16A1, SYT1, PTPRM, GRIA4, CBR1, TIAM1, ARRB1, MT-ND2, CRYAB, GTF2H2C, SEMA3C, NEDD4L, MT-ND3, APOLD1, PDK4, MAPT, PLXDC2, LRP4, GRID2, GIPC1, HS3ST5, PDE4D, PIP4K2A, MT3, CDKL1, LRRTM4, CSMD2, RBFOX1, CARNS1, LRP1B, MT-ND4, MT-CYB, ZFYVE16, ERBIN, SLC4A8, KCTD8, RHOQ, CNTNAP2, FRY, NRGN, CNTN1, SLC9A9, NDRG1, H2AC6, ROGDI, CPOX, ZNF365, IKZF2, TF, PDE1A, HSPA1B, KCNMB4, SEM1, KIAA0930, HSPA1A, ATXN1, HSPH1, NRXN1, LRRC7, CDH8, LAMA2, CIRBP, PCDH7, GSN, GALNT13, PPP1R14A, PRKX, SPOCK1, DHCR24, FKBP5, DYRK1A, NAV2, SCD, DCC, NTRK2, NCAM2, MAT2A, CHORDC1, MT2A, MXI1

Column: pnas.2114326118.sd03.xlsx-OPC-gene_name
Genes (57): VEGFA, P4HA1, SCN9A, DGKG, ZBTB16, PRICKLE1, GFAP, PARD3, SUMF1, MT3, BEST3, BCL6, GPR37L1, UNC13C, DNAH11, NRXN3, NCOA1, ABLIM1, GRIK1, NCAM2, CACNA1A, TIAM1, EPN2, CNTN5, ATCAY, CHRM3, DOCK5, KLHL1, ACAP3, TRPM3, GINS3, SORBS1, DSCAM, HIF3A, CCND1, SLAIN1, LRP1, TAFA1, ZNF804B, DGKB, COL9A3, RPL13, SNX22, TMEM132C, HES5, BAALC, RANBP17, LDLRAD4, XKR4, MGLL, CSPG5, COL20A1, CASK, MRPS6, IKZF2, GPC5, DACH2

Column: pnas.2114326118.sd03.xlsx-Per-gene_name
Genes (535): MAF, PCDH9, ZNF736, PDK4, STAT3, MYL12B, TMTC1, COXFA4L2, IRS2, LUM, MYO6, USP16, PCOLCE, ANKRD28, VPS13D, CAMK2G, TTLL5, FLNA, SORBS2, SPP1, PSD3, PKP2, ABR, SMCHD1, HS3ST1, NFKBIZ, CAB39, PTPRB, SAT1, PHLDB2, KLHL20, IGFBP5, IQCJ-SCHIP1, SLIT3, ATP1A2, RGS6, NCOA7, CASP4, XAF1, LINGO2, RNF152, SLC13A3, ADARB2, MYL9, TECR, SLC7A2, C11orf96, INPP4B, ELL2, FARP2, TGM2, DAPK1, ADIRF, NFIL3, AKAP7, SPTLC3, GALNT15, MAN2A1, DUSP1, DENND4A, NAV2, AASS, PAK3, CHRM3, NID1, CD320, CXCL12, CNTN6, SLC47A1, CMIP, PITPNC1, FGFR1, ALCAM, KLF12, KLF9, EIF2AK3, ABCC9, BNC2, FOXP1, COL4A1, ANKRD33B, HS6ST3, ADAMTS1, PLCL1, ANKH, TRPM3, COL18A1, IL1R1, PLEKHA5, SPECC1, USP25, MT2A, FRMD6, KSR1, GADD45B, PREX2, ID1, HSPA5, GNG11, SNX9, NTRK2, CTBP2, JADE1, MCL1, PDE7B, BRD10, GALNT7, SEMA5A, CNN3, CSTPP1, MAML3, PDK1, BACH1, RBM20, SMIM19, ZIC4, PLPP3, PDE4D, SPIDR, NAMPT, FRZB, LRRC4C, CEBPD, USP53, KCNMA1, PALD1, RND3, PPARGC1B, MAN1A1, ITM2C, APOD, RGL3, SNX25, PGAP1, ADRA2C, SYTL2, PAMR1, GPC5, SLC16A12, SOCS5, NOS1AP, THSD4, CPM, SLC38A2, LRRFIP1, SIPA1L1, DLC1, MKLN1, NTN1, JAK2, TAFA2, MTHFD1L, MAP3K5, GFAP, WBP1L, BICC1, REM1, CCN1, NR4A3, ERO1A, LDB2, ZSWIM6, SLC16A6, PDE8A, LEPR, ATP13A3, PODN, UBE2E3, SLC40A1, SLC39A14, RAPGEF1, IGFBP7, KIAA1755, PFKL, A2M, PHLDA1, KDM6A, PLP1, CRISPLD2, LAMB1, FOSL2, PRKAG1, NCAM2, APP, HLA-A, RPL29, RSU1, ERRFI1, ESRRG, ATP1B2, NRG3, ZFHX3, DEPP1, DNAAF9, CAVIN3, SMAD7, JCAD, APBB2, GABRE, ADCY2, DAB1, KCNE4, B2M, USP12, RERGL, TGFB2, CDH6, NFKB1, SRGN, SLX4IP, COL4A6, THBS2, GFPT2, HIF3A, SYT1, ZNF641, GRAMD2B, CNTNAP2, MELTF, TSC22D3, PITPNM2, DACH1, TRPC3, SND1, CCDC141, RETREG1, GK5, RNF24, IGFBP4, HSD17B12, BLTP1, PLOD2, ZNF438, LONRF3, KAZN, FGF1, ADARB1, GRIK1, ZDHHC2, UBAP1, NLGN4Y, SDC2, COLEC12, MICAL2, ESAM, COL3A1, TACC1, TRABD2B, FLRT2, TMEM108, TMOD1, P4HA1, DDIT4, ABCA6, ITGA1, LMO3, GALNT2, ZBTB16, SPATA6, HDAC4, PTPN2, RGS5, ENO2, LBH, CCDC85B, NTN4, UNC5B, TTLL7, CPPED1, ZFAND5, ABCG2, TRPC4, URB1, UBE2V2, STARD9, FMO2, NFKBIA, NR3C1, GLUL, PCBP3, EGLN1, ANGPTL4, SDK1, MGST3, AKAP13, CREM, SPARC, APOLD1, HSPA1B, SLC26A2, SLC2A3, SLC4A7, PCGF5, DGKG, JAG1, TRERF1, VOPP1, ROR1, PRICKLE2, LMO2, MYL12A, KIZ, LCLAT1, RAPH1, SLC25A37, COL6A2, VMP1, SH3BP5, TPCN1, PPM1E, LPL, RHEB, PLXDC1, MSI2, TINAGL1, TTN, TAF15, AKAP12, LSAMP, NCALD, VEGFA, TMEM165, FARP1, PPM1H, HSP90AA1, LOXL2, ITM2A, SLC20A2, SEMA3C, ENG, FBXO34, DDX3X, GRIN2B, MAP2K1, ARHGEF28, PIK3CD, STMN1, NDRG1, ABCA10, BLCAP, PAXBP1, TESC, KIAA1217, NFASC, PRKAG2, MDFIC, SORBS1, ACSL4, SH3PXD2A, FGD6, GRM3, UBR4, SLC6A17, SGK1, OSMR, IGFBP2, SLC39A10, PTN, PDLIM1, MRTFA, KANK2, SIK2, C2CD2, RGS4, CHST15, SYNE2, DGKB, BTBD9, SNRK, CNTN5, EVA1C, NGF, CA4, TLE1, TBC1D8, SLC35F1, NRIP1, PALM, GNAS, ITFG2, DHRS3, LITAF, AGRN, CP, IL1RAPL1, ADAMTS12, ABL1, ZNRF3, SAMD4A, PDE10A, SLCO1A2, BIN3, MCC, ZSWIM5, SLC4A4, BMP5, UGCG, TAGLN, COL4A2, ZNF385B, SLC16A7, ADGRD1, TRIM13, BSG, ROBO2, LRP1B, LSS, AK5, ABCB1, EPB41L3, PTCH1, MPG, RAB1A, DYRK1A, CALM1, DLGAP2, TBX18, OSBPL3, BRK1, NHERF2, FUBP1, HSPA1A, LDLRAD3, YBX3, CHD1, TRAM2, DLEU7, SON, IL4R, MPPED2, NTRK3, GAB1, CLIP1, COL6A3, MYRIP, BCL6, EVL, GPRC5C, DISC1, PPFIBP2, GPC4, DCLK2, NIPSNAP2, ATP1B3, PRKN, AHI1, KCNS3, ARL17B, FLVCR2, RBM17, SLC6A20, HSP90AB1, FKBP5, PER1, PRKCB, IFITM3, KLHL13, NOTCH3, PRKCA, GRM8, MAP2K4, ACTG1, KIF13A, EPHA3, ITIH5, CD81, SH3RF3, SLC9A1, NOSTRIN, MGMT, SEPTIN7, PID1, SLC6A1, GPCPD1, ADAMTS9, ARIH1, C1S, RNF220, DDAH2, GNAL, CD9, C2CD5, KLHL29, CD44, TXNDC15, TXNIP, CYTH3, HSPH1, GPC6, ANKRD37, ABCA1, PDGFRB, ACTB, UBASH3B, TNFRSF19, FMNL2, STAC, FAM13A, ELF2, ARRDC3, SGIP1, NR6A1, TWIST2, C1R, ELL, VWA8, SIPA1L2, PPM1L, RCAN1, CHSY1, FGF13, ALDH1L1, BACE2, GBE1, THBS1, ADAMTS4, N4BP2, GPX3, ISLR, IFI6, TMEM59, FRY, SYBU, SERPINI1, RBFOX1, CPEB4, GADD45G, DECR1, SESN3, C7, ARHGEF6, HEG1, CARMIL1, CSNK1E, EPHA6
